Paper: PMC5302948
Gene lists read by software from the paper's tables and supplementary files (Rummagene). Names were converted to human gene symbols, whatever the organism studied; row order is not kept.

Column: oncotarget-07-56726.nxml--Gene
Caption: (PANTHER) [7, 8] tools to identify enriched functional gene ontology (GO) annotations in the **1**  Comparison of the abundances of four protein classes overrepresented among differentially expressed proteins in CR/VGPR and < VGPR patientsProteasome, protein folding and ER UPRPSME1PSME2PSMA5PSMA7PSMB8PSMB2PSMD1PSMD11HSPA9STIP1NPM1GANABHSPA6CACYBPPDIA6HSP90AB1Response to oxidative stress and cell redox homeostasisTXNTXNDC5PRDX3TXNL1MPOPRDX2PRDX5PRDX6CATAPEX1GSTP1GLO1NONOS100A9Regulation of apoptotic process and programmed cell deathYWHAEANXA1ANXA6EIF5ALGALS1HNRNPLHNRNPMMIFNCLPLECLMNAPDCD4PDCD5PDCD6PDCD6IPVIMVHLInflammatory and defense responseCTSBISG20HMGB2HMGB1LSP1PRTN3DEFA3ELANES100A8STIPCD74
Genes (58): HNRNPL, VIM, CTSB, PDCD6IP, PDCD5, PDCD6, YWHAE, PDIA6, S100A9, PSMD1, MIF, PRDX6, APEX1, NONO, PSMA7, HNRNPM, GSTP1, ISG20, LGALS1, PLEC, PRTN3, CACYBP, CAT, PRDX2, PSME1, TFIP11, GLO1, CD74, TXNDC5, HSPA9, GANAB, PSMB8, HSPA6, PSMD11, S100A8, HMGB1, HMGB2, ELANE, STIP1, ANXA6, PSMB2, DEFA3, PRDX5, NPM1, TXN, VHL, PSME2, MPO, TXNL1, HSP90AB1, PSMA5, EIF5A, PRDX3, NUCLEOLIN, ANXA1, LMNA, PDCD4, LSP1
